Source: Rummagene, which extracts columns of genes from supplementary tables. Genes are given as human symbols even where the study used another organism, and not in the table's order.

Genes (21): ECHS1, CYP27A1, FARS2, LDHB, SLC16A1, DNM1L, LDHA, SLC16A8, HSD17B1, LDHAL6B, SLC5A8, MT-CO2, KARS1, MT-ND1, MT-CO3, SLC5A12, HTRA2, MT-CO1, LDHD, SLC16A3, SLC16A7
Column: jcav16p1668s1.pdf-0-Unnamed_0

Genes (24): IFT56, SERAC1, UQCC3, GTPBP3, MRPS14, SYNJ1, YARS1, PUS1, UQCRC2, TK2, PPCS, CARS2, C1QBP, TUFM, SOD1, MRPL44, UQCRB, SLC25A1, TARS2, HS6ST2, ISCA1, CA5A, UQCRH, STAT2
Column: jcav16p1668s1.pdf-0-Unnamed_2

Genes (21): NUBPL, CLPB, NFU1, CFI, RARS2, DNAJC1, SLC5A1, AIFM1, MID1, USB1, ACAT1, GOT2, CARS2, COX20, COX15, IRAK1, COQ9, YARS2, PYGL, DARS2, NARS2
Column: jcav16p1668s1.pdf-0-Poor

Genes (8): FLI1, SYNJ1, MPL, MID1, SCO2, PIK3CG, PLA2G6, LPIN1
Column: jcav16p1668s1.pdf-0-Good

Genes (12): DNAJC1, SYNJ1, PIK3CG, COXFA4, MPL, CARS2, LPIN1, SCO2, HIBCH, HMOX1, NDUFB3, CFI
Column: jcav16p1668s1.pdf-0-Cluster

Genes (18): CLPB, USB1, MRPS7, PYGL, NUBPL, ACAT1, GOT2, YARS2, LDHA, NFU1, SLC39A8, SLC5A12, ISCA1, NARS2, SLC16A3, COQ9, ALDOA, COX16
Column: jcav16p1668s1.pdf-0-Cluster__1

Genes (19): POLRMT, MT-ND6, SLC39A8, LYRM4, NDUFS2, SUCLG1, COX16, HPDL, SURF1, NDUFB7, MT-ND5, MECR, VARS2, NDUFB8, SQOR, MRPS34, COG8, LYRM7, SDHB
Column: jcav16p1668s1.pdf-1-MT-ND4

Genes (24): KY, CFI, POMT2, IRAK1, INPP5K, HMGCS2, OCRL, GATA2, HMOX1, PIGA, MVK, MYC, CFH, JAK2, MTHFD1, MPL, CD46, CBLIF, ACAD9, HBB, GATA1, ACADM, KCNN4, LIPA
Column: jcav16p1668s1.pdf-1-GAA

Genes (24): MDH2, CALR, TSFM, GFM1, LARGE1, MRPL3, PET117, NDUFS4, PLA2G6, PDSS1, MLIP, NDUFB1, CAV3, PRORP, SDHA, BCS1L, PIEZO1, SLC7A7, CYC1, PET100, NDUFA9, KIF23, POMK, USB1
Column: jcav16p1668s1.pdf-1-FKRP

Genes (20): NDUFA2, NDUFS8, NDUFS6, TRAPPC1, TACO1, NDUFV2, NDUFA1, LIPT1, NDUFA8, COXFA4, NDUFB1, NDUFS1, RMND1, NDUFA6, PDHA1, NDUFB3, RRM2B, NDUFB9, NDUFV1, NDUFS3
Column: jcav16p1668s1.pdf-1-MT-TV

Genes (25): FBXL4, RNASEH1, UQCRQ, TANGO2, WARS2, ISCU, FDX2, MICOS13, DLD, HIBCH, EARS2, LIAS, DTYMK, SFXN4, PLPBP, LONP1, ADAMTS1, DNAJC19, COX6A2, DGUOK, POLG2, FASTKD2, MTO1, SLC25A10, SLC25A26
Column: jcav16p1668s1.pdf-1-TIMM50

Genes (25): AGK, PYGL, TMEM70, NAXD, COQ9, TWNK, AARS2, MPC1, PNPO, SCO1, COQ4, NGLY1, PDSS2, MRPS22, PDP1, NSUN3, POLG, MRPL12, ATAD3A, TRMU, SLC25A3, UPB1, RARS1, PHKG2, TRMT5
Column: jcav16p1668s1.pdf-1-MRPS2

Genes (21): GOT2, CYP27A1, ACAT1, PYGL, SLC16A3, NDUFB3, USB1, NFU1, MPL, SLC39A8, CARS2, HIBCH, LPIN1, NDUFAF4, ALDOA, NUBPL, HMOX1, CFI, SCO2, SYNJ1, SLC5A12
Column: jcav16p1668s1.pdf-2-Gene

Paper: PMC11843242
